Paper: PMC9668840
Gene lists read by software from the paper's tables and supplementary files (Rummagene). Names were converted to human gene symbols, whatever the organism studied; row order is not kept.

Column: 41598_2022_24137_MOESM1_ESM.docx-1-Target
Caption: manufacturer’s instructions, blocked on ice with 5% normal rat serum in FACS buffer (PBS; **1**)  Supplementary Information
Genes (8): ARG1, CD14, CD38, CD4, CD68, CEACAM8, FUT4, PTPRC
